Paper: PMC6296138
Gene lists read by software from the paper's tables and supplementary files (Rummagene). Names were converted to human gene symbols, whatever the organism studied; row order is not kept.

Column: 12885_2018_5170_MOESM1_ESM.xlsx-Table_S4-Table_S4_Prognostic_value_of_mRNA_expression_of_S100_family_members_in_ovarian_cancer_patients_with_optimal_or_suboptimal_surgery; 12885_2018_5170_MOESM1_ESM.xlsx-Table_S5-Table_S5_Prognostic_value_of_mRNA_expression_of_S100_family_members_in_ovarian_cancer_patients_with_chemotherapy; 12885_2018_5170_MOESM1_ESM.xlsx-Table_S6-Table_S6_The_mRNA_expression_levels_of_S100_family_members_in_ovarian_normal_vs_tumor_patients
Caption: Respectively, we evaluated the prognosis role of each S**1**  Table S1. The mRNA expression of some S100 family members is of no apparent prognostic significance in all ovarian cancer patients. Abbreviations: exp.: expression; OS: overall survival; HR: hazard ratio; CI: confidence interval; Table S2. The mRNA expression of some S100 family members is of no apparent prognostic significance in all serous ovarian cancer patients. Abbreviations: exp.: expression; OS: overall survival; HR: hazard ratio; CI: confidence interval; Table S3. The mRNA expression of some S100 family members is of no apparent prognostic significance in all endometrioid ovarian cancer patients. Abbreviations: exp.: expression; OS: overall survival; HR: hazard ratio; CI: confidence interval; Table S4. Prognostic value of mRNA expression of S100 family members in ovarian cancer patients with optimal or suboptimal surgery. Abbreviations: exp. -expression, HR-hazard ratio, CI-confidence intervals; Table S5. Prognostic value of mRNA expression of S100 family members in ovarian cancer patients with chemotherapy. Abbreviations: exp. -expression, HR-hazard ratio, CI-confidence intervals; Table S6. The mRNA expression levels of S100 family members in ovarian normal vs. tumor patients. Abbreviations: Min-minimal expression level, Q1-one quarter, Q3-three quarter, Max-max expression level, n-number (XLSX 29 kb)
Genes (20): S100A1 S100A5 S100A2 S100A11 S100A10 S100A3 S100A16 S100A8 S100A7 S100A9 S100A7A S100A4 S100A13 S100A12 S100P S100A14 S100G S100A6 S100Z S100B
